Paper: PMC11257633
Gene lists read by software from the paper's tables and supplementary files (Rummagene). Names were converted to human gene symbols, whatever the organism studied; row order is not kept.

Column: nihpp-2024.07.08.602613v1.nxml-Table_1-Gene
Genes (17): KDM5C, TXLNG, USP9X, RPS4X, TSPYL2, DDX3X, HSFX1, AMELX, KDM6A, TBL1X, EIF1AX, NLGN4X, RBMX, PRKX, SOX3, TMSB4X, ZFX

Column: nihpp-2024.07.08.602613v1.nxml-Table_1-Y-homolog
Genes (14): RPS4Y1, RBMY1A1, TMSB4Y, NLGN4Y, USP9Y, AMELY, HSFY1, EIF1AY, SRY, ZFY, KDM5D, DDX3Y, UTY, TBL1Y
